Paper: PMC12828224
Source: Rummagene, which extracts columns of genes from supplementary tables. Genes are given as human symbols even where the study used another organism, and not in the table's order.

Column: luaf303.nxml-Table_5-APC
Genes (7): BRCA1, EPCAM, MSH2, NTHL1, PRKAR1A, SDHB, TP53

Column: luaf303.nxml-Table_5-ATM
Genes (6): BRCA2, GREM1, MSH3, PALB2, PTEN, SDHD

Column: luaf303.nxml-Table_5-AXIN2
Genes (7): BRIP1, CHEK2, HOXB13, MSH6, PMS2, RAD51C, SMAD4

Column: luaf303.nxml-Table_5-BARD1
Genes (7): CDH1, CTNNA1, MEN1, MUTYH, POLD1, RAD51D, SMARCA4

Column: luaf303.nxml-Table_5-BMPR1A
Genes (7): CDK4, DICER1, MLH1, NF1, POLE, RET, STK11
